Paper: PMC7182611
Gene lists read by software from the paper's tables and supplementary files (Rummagene). Names were converted to human gene symbols, whatever the organism studied; row order is not kept.

Column: 11764_2019_830_MOESM1_ESM.docx-1-p
Caption: problems at work. A list of focus group questions can be found in the **supplementary table**  (DOCX 21 kb)
Genes (10): CDKN2D, EXOSC1, EXOSC10, EXOSC2, EXOSC6, EXOSC8, EXOSC9, MRPL28, TCEAL1, TPPP3
